Source: Rummagene, which extracts columns of genes from supplementary tables. Genes are given as human symbols even where the study used another organism, and not in the table's order.

Genes (17): KIR3DL1, CD68, STIM1, KIR2DS4, CD79A, ITGAX, MSR1, CCR8, MS4A1, TNFRSF9, CD14, CD8A, CD4, FOXP3, CD3E, CTLA4, CD80
Column: 41467_2026_77705_MOESM4_ESM.xlsx-figure_s4a-Biomarker_Name

Paper: PMC13683355
